Source: Rummagene, which extracts columns of genes from supplementary tables. Genes are given as human symbols even where the study used another organism, and not in the table's order.

Genes (33): AVL9 BACH1 CCDC112 DACT2 ELF2 FBXO33 FOS FOSB GP2 HNRNPH1 KDM3A KLLN MAP3K21 MCMDC2 MOAP1 PEX12 PTCD2 PTP4A1 RIC8B RINT1 SECISBP2 SRSF4 TCEANC2 THNSL1 TRMO TRMT1L TTC39C USP3 USP37 USP48 ZNF292 ZNF311 ZNF708
Column: 41598_2023_Article_32944.nxml--RNA
Caption: p-adjusted < 0.01. The most significant DEGs are shown in Fig. 1b and Table **3**  The 40 top differentially expressed genes (DEGs) in non-polyp nasal epithelial mucosa from patients with CRSwNP versus mucosal tissue from controlsPTP4A1FOSBGP2AC096642.1TCEANC2KLLNPTCD2ELF2FOSTHNSL1SRSF4LINC01578RPL5P18PEX12ZNF708TRMOADAM20P1AVL9BACH1FBXO33AC105285.1TRMT1LSECISBP2DACT2USP3HNRNPH1ZNF311KDM3AZNF292RINT1MAP3K21USP48TTC39CCCDC112USP37RIC8BMOAP1MCMDC2CBR3-AS1AC007485.2

Genes (35): ADAM28 ADGRE1 ANKRD34A CCL13 CCL18 CCL26 CDH22 CDH26 CFI CLC CLEC18B CLEC4G DRP2 EGLN3 FUZ GPAM HIPK3 IGFL2 LAMC3 LMTK3 LYVE1 MARCO MMP10 PDE6B PNCK PTHLH RAI14 RELL1 SDK1 SINHCAF SLC9A3 SOCS3 SYNE2 TTC12 VSTM2L
Column: 41598_2023_32944_MOESM5_ESM.docx-0-RNA
Caption: 1733 genes were significantly differentially expressed (adjusted p-value of < 0.001). In Supplementary Table **S1**  Supplementary Table S1

Paper: PMC10121071
